Paper: PMC9899836
Source: Rummagene, which extracts columns of genes from supplementary tables. Genes are given as human symbols even where the study used another organism, and not in the table's order.

Column: DataSheet1.xls-Sheet1-Screened_genes
Caption: Click here for additional data file
Genes (19): ATP7A, ATP7B, CDKN2A, DBT, DLAT, DLD, DLST, FDX1, GCSH, GLS, LIAS, LIPT1, LIPT2, MTF1, NFE2L2, NLRP3, PDHA1, PDHB, SLC31A1
